Paper: PMC9367541
Source: Rummagene, which extracts columns of genes from supplementary tables. Genes are given as human symbols even where the study used another organism, and not in the table's order.

Column: cancers-14-03716.pdf-2-Genes
Genes (6): VAV1, LCK, PLCG1, FYN, RHOA, PRKCB
